Paper: PMC9732033
Source: Rummagene, which extracts columns of genes from supplementary tables. Genes are given as human symbols even where the study used another organism, and not in the table's order.

Column: DataSheet1.docx-1-Gene
Caption: Click here for additional data file
Genes (5): KLF4, MYC, NANOG, SOX2, ACTB
